Paper: PMC8167291
Gene lists read by software from the paper's tables and supplementary files (Rummagene). Names were converted to human gene symbols, whatever the organism studied; row order is not kept.

Column: main.nxml--Gene
Caption: SET nuclear proto-oncogene also showed higher expression in the dedifferentiated component (Fig. 4 and **Table 2**)  Mean CPM Values of HSP, VEGF, MAPK, HMGA2 and SET in DDCS ComponentsHSPA4HSP70member8HSPA1AHSPA1BAHSA1HSP90AB1HSP90AA1VEGFAVEGFCMAPKAP1HMGA2SET
Genes (11): AHSA1, HMGA2, HSP90AA1, HSP90AB1, HSPA1A, HSPA1B, HSPA4, MAPKAP1, SET, VEGFA, VEGFC
